Paper: PMC4376865
Source: Rummagene, which extracts columns of genes from supplementary tables. Genes are given as human symbols even where the study used another organism, and not in the table's order.

Column: pone.0122105.s003.docx-0-Gene
Caption: The list of the 91 down-regulated transcripts with their cognate miRNAs is reported in **S3 Table**  miRNAs-mRNA significant correlation.The table reports 91 down-regulated target genes predicted by TargetScan analysis showing expression profiles significantly negatively correlated with that of the miRNAs (hsa-let-7g-5p, hsa-let-7f-5p, hsa-let-7i-5p and hsa-miR-125b-5p) significantly modulated after FHC silencing.(DOCX)  Click here for additional data file
Genes (91): ABHD6, AMT, ARHGEF2, ARL6IP4, ARRB1, ASXL2, ATOSB, ATP5MC2, ATP8B4, AZI2, BMF, CCDC126, CD69, CMTM6, CRCP, CTPS1, DLGAP4, ELF4, EPB41L4A, FAM53C, GALE, GALNT1, GANAB, GIPC1, GJC1, GNPDA1, GPR153, GPR160, GRK2, GXYLT1, H2BC18, HABP4, HAND2, HBEGF, ICAM2, INTS6L, IRS2, LIPT2, MAN2A2, MEGF9, NAGA, NEO1, NXT2, OSBPL3, P2RX4, P2RX6, PAG1, PARP8, PHF23, PPARGC1B, PPAT, PPP2CA, PSMD7, PSTPIP2, QSOX2, RAB43, RAF1, RDX, RMI2, SEC14L1, SEMA3E, SEMA4F, SFMBT1, SIRAL2, SLC25A12, SLC35D2, SLC46A3, SNX22, SNX24, SNX25, SOCS1, SPATA31C1, SPRTN, ST6GAL1, SZRD1, TDG, TGFBR3, TMEM50A, TMEM87A, TRIM5, UBA52, USP24, USP32, UTRN, VEGFB, VSTM4, WARS1, WDR73, XRCC3, ZNF10, ZNF263

Column: pone.0122105.s002.docx-0-Gene
Caption: LogFC greater than 2. The full cast of the FHC-dependent mRNAs is reported in **S2 Table**  Observed variations of gene expression after FHC silencing.The table shows the full cast of the FHC-dependent mRNA and their respective fold change of expression between K562 shFHC and K562 shRNA cells. The genes are ordered according to an increasing fold change.(DOCX)  Click here for additional data file
Genes (205): ACRBP, ACTN1, ACYP2, ALOX12, AMHR2, ANK1, ANTKMT, AP1S2, APOC1, ARHGAP22, ARHGDIB, ATOX1, ATP2A2, ATP5F1B, ATP5PO, AXIN1, BCKDK, BCL6, BTG3, C14orf93, C15orf61, CANX, CAV2, CCDC92, CCNB1IP1, CCPG1, CD36, CDC42EP4, CDC7, CDK5R1, CENPK, CEP44, CETN2, CGGBP1, CLCF1, COL6A3, COQ3, COX8A, CPNE3, CREBRF, CXXC1, DBI, DCTD, DDX17, DENND4B, DGCR6L, DMPK, DNAJB6, ECI2, EGFLAM, EHBP1, EIF1, EIF1AX, EIF3L, ELF1, EXOSC1, EXOSC7, F2R, FEZ2, FGFR3, FLNB, FZD5, GDF15, GFM1, GLB1, GLCE, GMFG, GPR160, GSR, H2BC18, H3-3B, H3C10, HAUS7, HBA2, HBE1, HBG1, HBG2, HBZ, HNRNPUL1, HSBP1, HSP90AA1, HYOU1, ID2, ID3, IER3, IFI27L1, IL20RB, JARID2, JMJD8, JUND, KCNH6, LAIR1, LITAF, LPIN1, LRP10, MAOA, MCM3AP, MELK, MRPL20, MRPL46, MRPS5, MT1G, MT1H, MT1X, MTURN, NAA10, NAPRT, NAV1, NBPF10, NDRG1, NDUFB6, NEB, NEU1, NFKBIA, NIBAN1, NOS3, NPC2, NPRL3, NSMAF, NT5C2, NUDT1, NUP153, OCEL1, PCED1B, PEA15, PHKG1, PIAS4, PIM2, PLTP, PNISR, PPAT, PPIAL4G, PPIG, PPM1E, PRCP, PRKAB1, PRMT5, PRR3, PTGS1, QDPR, RAB32, RACK1, RBM5, RENBP, RHOT2, RINL, RPL11, RPL23A, RPL27, RPL27A, RPL35A, RPL36, RPL38, RPP40, RPS10, RPS16, RPS20, RPS23, RPS29, RPS5, RPS9, RPUSD3, RTL8A, SCAMP1, SDCBP, SERHL2, SERP1, SH3GL3, SKA2, SLC50A1, SLC52A2, SLCO2B1, SNX14, SPIN4, SPRR2F, STING1, STUB1, STX2, SUGP1, TATDN3, TBC1D7, TBCD, TCF3, TDO2, TEX11, TMEM14A, TMEM258, TP53TG3D, TPP1, TRPC4AP, TSLIG3A, TXNRD1, UAP1, UBC, UBE2L3, UBE2L6, UCHL3, UQCC1, UQCRHL, USP10, VWA5A, YIPF5, ZNF280A, ZNF644, ZNF674
